Paper: PMC9392330
Source: Rummagene, which extracts columns of genes from supplementary tables. Genes are given as human symbols even where the study used another organism, and not in the table's order.

Column: 12864_2022_8774_MOESM7_ESM.xlsx-Table_S7-1-Table_S7-1_Analysis_of_differential_mRNAs_for_each_egg-laying_period
Caption: tissues were observed of Yili geese at different egg-laying periods. Consistent with this observation, 33**7**  Additional file 7: Table S7-4. Analysis of differential lncRNAs for each egg-laying period
Genes (125): CD83, COMT, CTSH, EVI2A, LGMN, CD96, FTH1, ARHGAP45, IKZF1, BTK, STAT4, LCAT, ITK, RASAL3, CD79B, LFNG, CYSLTR1, IGSF6, ETS1, SAMSN1, HGF, SPON2, CD226, TRAF3IP3, CD3E, RUNX1, CP, ARHGAP15, DNASE2B, NCF2, IL2RG, MYO1F, ZNF831, GMIP, RAC2, TNFRSF13B, PDGFRA, PRKCQ, CD180, SEMA4A, BCL2A1, HPGDS, IRF4, LY96, CD2, ARHGAP25, PALMD, TAGAP, PSTPIP1, GPR18, PLTP, TLR7, JCHAIN, RASSF2, CCN5, C3AR1, CALHM2, NLRC3, CD3D, MFNG, CRIP1, HMOX1, PDGFRB, ITGB2, MMP11, GPR174, SEPTIN12, CD40LG, CD8A, FMNL1, DOCK8, GPR65, SLC46A3, CTSS, IL16, SLC2A5, ADAP2, LAPTM5, GP1BA, CLIC5, SLC12A5, MPEG1, CXCR4, PTPRC, SAMD11, CCDC3, FNIP1, CXCR6, GPR132, WDFY4, SLA, PTAFR, INPP5D, UNC5B, SPI1, PTPN6, PIK3R6, NINJ1, KLHL6, GPER1, MDFI, IL10RA, TAPBPL, NRROS, IL21R, RHOH, CD44, ADAM8, IL7R, BMF, SRGN, GPR171, SH3BP1, PTK2B, LCP2, PRDM1, BIN2, RAB31, ARHGAP27, GPNMB, PTGER4, SLA2, TTLL10, P2RY8, FYB1

Column: 12864_2022_8774_MOESM7_ESM.xlsx-Table_S7-2-Table_S7-2_Analysis_of_differential_mRNAs_for_each_egg-laying_period
Genes (136): TNFRSF11B, GOLM1, SCML2, GM2A, TMEFF2, EVPL, EPB41L4B, SACK1B, CCBE1, METTL27, LAMC3, RASEF, NALF2, OTUD7A, PAK5, TMEM108, CRACDL, CNDP1, GMPR, GGT1, LEF1, KIF26B, ARNT2, VSTM5, CADM1, CNTN2, SPAG16, SMPX, DMRT3, GAK, ANO1, KCNJ5, RGS22, CCDC83, TMEM132D, ELAVL4, FAM180B, ALPK3, SOX9, NPTX2, CDA, PHF24, KIAA0319, TDRD9, CFAP52, ADAMTSL2, AK5, SPATA1, LRRN1, KIT, GABRE, AMH, PDZK1, NCKAP5, APCDD1, INHBB, ELAVL2, SF3A2, APOB, SERPINF1, CALB1, GPLD1, CIT, LURAP1L, CDH12, TMEM132B, UPB1, SH3GL2, SLC5A8, CALB2, MYO7B, TOX, CLDN10, HHIP, SYCP2, RNF38, ALDOB, ASZ1, GPC1, KCNG4, DNAH7, LRRC38, SPTSSB, CADM2, MYH15, TEKT2, PCDH10, NOXA1, DCDC2, RSPH14, MYOZ2, MCF2, RSPH1, STK31, NR5A2, EFCC1, NRCAM, GCAT, TSPAN32, GRM4, GRIP2, KCNQ2, CHST8, MYCN, HSD11B1L, CTNNA3, AGBL1, NWD2, DCLK1, DND1, LRRC36, GABRA3, RIMS2, SLC26A4, DNAJA4, DACH2, CETP, CPAMD8, FBXO39, DDX4, CHRM3, BFSP1, FRMPD1, CPN1, PCK1, TYRP1, CSMD1, LHCGR, SEMA6B, CDH10, TRPM3, ANO4, TRIM55, TOPAZ1, STRA6, USP42

Column: 12864_2022_8774_MOESM8_ESM.xlsx-Table_S8-1-Unnamed_2
Caption: [25], which would also promote cell apoptosis in the ovary. In this study, 23, **8**  Additional file 8: Table S8-1. Differential lncRNAs involved in the reproductive process of Yili goose
Genes (6): FAS, RIPK1, TRADD, TNFRSF1A, FADD, CTSS

Column: 12864_2022_8774_MOESM6_ESM.xlsx-Table_S6-1-Unnamed_2
Caption: nodes included 38 lncRNAs, 11 miRNAs and 43 mRNAs (Fig. 11A and supplementary Table S**6**)  Additional file 6: Table S6-3. lncRNA-miRNA-mRNA regulation networks in CP vs PP
Genes (33): SH3BP1, NCF2, WDFY4, IRF4, BTK, PDGFRB, MPEG1, PTAFR, PLTP, SAMD11, CD2, ADRA2A, BMF, MATK, NRROS, LCP1, CD79B, MDFI, MYO1F, PDGFRA, LPAR5, CD3D, RASAL3, ZAP70, BIN2, MFNG, ARHGAP25, ARHGAP27, GP1BA, ETS1, CD3E, SLA2, NLRC3

Column: 12864_2022_8774_MOESM6_ESM.xlsx-Table_S6-2-Unnamed_2
Caption: nodes included 38 lncRNAs, 11 miRNAs and 43 mRNAs (Fig. 11A and supplementary Table S**6**)  Additional file 6: Table S6-3. lncRNA-miRNA-mRNA regulation networks in CP vs PP
Genes (18): ELAVL4, MDGA2, NRG1, SCN2B, ADGRL3, RIMS4, CSMD2, NYAP2, DNAH5, GFRA1, ENTPD3, DOC2B, KIT, GDF1, FRMPD1, ANOS1, ERBB4, KIF26B

Column: 12864_2022_8774_MOESM6_ESM.xlsx-Table_S6-3-Unnamed_2
Caption: nodes included 38 lncRNAs, 11 miRNAs and 43 mRNAs (Fig. 11A and supplementary Table S**6**)  Additional file 6: Table S6-3. lncRNA-miRNA-mRNA regulation networks in CP vs PP
Genes (41): FMO3, MYL9, FHL2, PDLIM7, ITGB3, MYLK, DND1, SCARA5, PGR, SYCP2, PDGFB, P2RX1, AMH, KCNE4, FBXO32, VSIG4, MMRN1, HSPG2, FLNC, KLHL42, C7, ALDH1A3, COL3A1, DACH2, SYNM, FN1, RASL12, MICAL2, MYH11, STAB1, JPH2, KANK3, PPARG, SMTN, SCNN1A, PRSS23, SPEG, STBD1, SCML2, LMOD1, MCF2

Column: 12864_2022_8774_MOESM2_ESM.xlsx-Table_S2-1-Table_S2-1_Differentially_expressed_mRNAs_between_PP_and_LP
Caption: A total of 337 mRNAs were differentially expressed (**2**)  Additional file 2: Table S2-12. Information of overlap miRNAs
Genes (225): NCF1, REST, KLHL6, TNFSF13B, C3AR1, MMP11, TNFRSF13B, STK17B, JCHAIN, CLIC5, BCL11B, TUB, ADAM28, FYB1, IFNLR1, MPEG1, SLC45A3, RASAL3, LCP2, TIFA, ZAP70, BTK, NINJ1, ACTC1, FNIP1, SLC12A5, RXFP3, ETS1, PTGER4, TAPBPL, XCR1, TLR7, CD8A, PRKCQ, SPI1, CD3E, SPATA7, BIN2, MAPK10, SRGN, HGF, IL7R, TEKT3, CD74, PDGFRB, TMEM139, TFEC, IL21R, BHLHE41, BHLHE40, CRACR2A, PTK2B, SPON2, SAMSN1, CYSLTR2, LGMN, LRATD2, BMF, TBX3, PPARGC1A, HSPB1, SLC46A3, MDFI, PTAFR, SEMA4A, KCND3, IL2RB, PLXNC1, LRFN2, SAMD11, CLDN2, PTPN6, CALHM6, MYRFL, DNASE2B, ZNF831, GPR174, CD96, IL10RA, FMNL1, NLRC3, UNC5B, BCL2A1, SEC61A2, CCN5, EVI2A, CARD11, GADD45G, GPER1, IL20RA, LFNG, DHRS9, RHOH, NCF2, SH3BP1, FLRT3, CP, TNFAIP2, MYO1F, CHRDL1, CD79B, RGS2, RUNX3, PLIN2, NRROS, CST7, SELPLG, PRDM1, TLR4, GAL, PDGFRA, LY96, CXCR4, CD2, LAPTM5, PTPRC, FAM78A, PLTP, CCDC3, UBASH3A, CD226, TAGAP, SLC2A5, HPGDS, PALMD, CYSLTR1, ADAM8, RUNX2, CALHM2, SGCG, CD3D, PTGER3, SEPTIN12, SLC46A2, STX19, TRAF3IP3, ARHGAP27, AACS, CYFIP2, CTSH, P2RY8, PJVK, PRSS12, ST6GALNAC2, ARHGAP45, GPR34, MRAP, TJP3, LPAR5, CD4, RASSF2, NRIP3, ELF3, CD180, MDGA2, RAC2, ARHGAP15, RGS19, SINHCAF, ABI3, B3GALT2, TNFRSF18, CXCR6, RAB31, LHFPL2, DOCK8, PLPP7, CX3CR1, IL16, PSTPIP1, WDFY4, RASSF5, SLC25A4, ARHGAP25, IGSF6, PCBD1, GPNMB, CTNNA2, IKZF1, CD83, STAT4, PLD4, SLC8A3, CD44, IRF4, CD40LG, FTH1, HMOX1, GPR18, PIK3R6, ADRA2A, INPP5D, SLA, LCP1, NDP, TMEM168, BCL2L1, PLA1A, GRIN2A, GMIP, LCAT, GPR132, GP1BA, COMT, ADAP2, CRIP1, APBB1IP, SLA2, POU1F1, GPR65, IL2RG, RUNX1, ITK, MFNG, GPR68, TTLL10, ITGB2, WDR25, B3GAT1, RIMS1, FLVCR2, MATK, CTSS, GPR171, TIMP4

Column: 12864_2022_8774_MOESM2_ESM.xlsx-Table_S2-2-Table_S2-2_Differentially_expressed_mRNAs_between_CP_and_LP
Caption: A total of 337 mRNAs were differentially expressed (**2**)  Additional file 2: Table S2-12. Information of overlap miRNAs
Genes (849): IGFBP2, CCDC181, DNAJA4, ADRB2, FHDC1, HTR1F, ENOX1, PCK1, CTSB, ANOS1, CD2, CNTN3, ANGPTL7, ARG2, TGFBI, FABP5, DRAXIN, KCNG4, FRRS1L, MFNG, CIITA, MMP9, TMEM154, ANGPTL2, CDH12, GPR132, ADAM12, NRG1, ADGRL3, ADGRD2, GPR141, IGSF6, FBLN2, GPNMB, BST1, ALDH1L2, SLC38A1, ERBB4, LRP1, ATP2A3, NINJ1, FAM13C, MUSTN1, CPNE4, ARC, MTHFD1L, HSPD1, IL16, MILR1, RIMS4, TSPAN13, PHF24, SCG2, PCLO, FMNL1, CLIC2, FNIP1, LEF1, TUSC3, GRM4, BCL2L15, TMEM108, PODN, CD93, KIAA0319, SLA2, INPPL1, MAP2, YAF2, PRKAR2B, EVI2A, DGKQ, CACNA1D, AGBL4, ST6GALNAC4, CSTB, CIT, SH3D19, CDK18, EML1, S100A16, SLA, MYH11, RAB31, ANTXR2, ANTXRL, FHL5, RNASET2, STOML1, CD83, PTK2B, CD96, KIF1A, RGS22, APOD, SEMA4A, VIPR1, IMPG2, CARD9, SLC18A2, IL2RG, KCNH6, DLL4, BEND4, XKRX, SLC38A6, SSTR5, KCNK5, NDRG1, TENM1, SHISA2, AGBL1, MYO1F, TTC29, MMACHC, TPRN, CALB2, FNDC5, MYOF, MEGF6, C7, CTSK, INPP5D, AHNAK2, CD5, VIPR2, ANXA2, CASD1, GMIP, PAK5, FBLN1, TMEM132B, ITGB2, NYAP2, CD8A, PRR5L, FOXO3, SUPT3H, MDFI, MAP3K6, SLC2A5, C1QTNF3, KLHL6, DHCR24, HDHD2, PRDM16, HABP4, F2, VWF, SOWAHC, ST6GAL2, OXTR, EEF1A2, NWD2, DNER, ARHGAP25, PRRX2, CADM2, ALDOB, ECSCR, PRDM1, CPAMD8, EFCC1, COL12A1, IRF4, SLC26A4, ST8SIA4, SLC25A29, AGBL3, TNFRSF1A, CCN5, HTRA3, SRRM4, PPP2R2B, DHCR7, DNAH7, DRC2, TNFRSF17, TDRD9, PTH1R, KIRREL3, CYSLTR1, APCDD1, RASAL3, COL1A2, CP, DMRT3, FGF12, SOX9, SERPINF1, TAFA5, BGLAP, ASS1, PLXDC2, SQLE, ZNF831, ELOVL6, NRG4, MAN1A1, NOXA1, HOXB5, CD40LG, IFT140, ADK, AKAP13, NPTX2, SH3BP2, NR0B1, DLGAP1, ADIPOQ, KLHL42, GPR174, FAM180B, CALB1, BTK, CDH19, CRIP1, CTNND2, SLC5A8, GABRP, GPR149, KLF6, TBX18, FOSL2, FAM174B, UNC80, GRIA1, RAB44, CD226, DCC, TFPI2, DND1, CLDN10, FAM180A, FTH1, VSIG4, SMTN, PLEKHA2, DDX11, GAL, BMF, DRC7, CXCR6, PLD5, PRAM1, STK32C, PCDH20, MPC1, MYLK, TNS1, CHRDL1, RAC2, CDH4, GABRA1, RASEF, CDO1, HIC2, MEGF11, GRIP2, TMEFF2, CNTN2, CHGB, SESN3, HOXB4, PIEZO2, KIF5C, ADAP2, B3GNT9, PLP1, CTSH, F2RL2, ABHD3, ADAM23, FDXR, MYCN, GPC1, NRCAM, PGR, EDIL3, LURAP1L, LHX6, LHCGR, SLC1A7, TLR7, COL24A1, PRG4, CSRNP3, METTL27, SCARA3, PDZK1, FYB1, ITK, JPH2, ABLIM1, RNF11, SACK1B, SCN2B, ANK3, RAB23, SLC43A2, MYO7B, ACTR3B, DOCK2, RNF43, EVPL, GABRA3, LRRTM4, OLFML3, FDFT1, PDGFRB, TJP3, FAT3, WASF1, NSMF, DNAH5, CSGALNACT1, GPR65, SH3BP1, HMGA2, LY75, LY96, SOX4, MINAR1, TMEM71, PDGFRA, KDM1B, STAR, LRRC36, DOCK8, ARHGAP28, GRTP1, BCHE, STRA6, ABCA1, C1S, FHL2, HTR7, MSRB3, BIN2, FGG, PRKAR2A, TSPAN32, ABCC8, KATNAL2, AK5, SBK1, RHAG, EPHA6, RUNX1, LYN, CEMIP, CLMP, COL15A1, GALR1, CNTN5, PDE3B, NTNG2, DNTT, CHST8, PALMD, TSPAN1, FRMPD1, COBL, ST8SIA6, OMG, PTGER4, GAD1, ARHGAP45, PREX1, BMPER, FLI1, GP1BA, DCSTAMP, NHEJ1, IL21R, SLC37A2, STRBP, MMP11, CD3E, MYH15, CDKN2C, CNKSR2, AHNAK, KLHL24, BCAR3, ITGB5, INHBB, MMD2, SLC46A3, HOXC8, PDPN, LIN28B, CADPS, B3GAT1, TJP2, ANXA5, ADAMTS1, CNDP1, CHGA, CPXM1, CD44, CXCR4, SCARA5, GALNTL6, PRDM6, TNR, DCLK1, SSPN, NCF2, COL23A1, STMN2, MIPOL1, DEPTOR, AIF1L, SPTSSB, IL13RA1, TOX3, SLC13A5, VSTM5, TYMS, CMBL, POU6F2, CLIC6, LRFN2, SPI1, ADRA2A, TMEM132D, LMO3, ZNF469, NFASC, RP2, SMPX, ARHGAP22, RBFOX1, DMGDH, EHHADH, CLXN, ANTXR1, GPLD1, TMEM35B, GDF1, KCND3, ATP1B1, ACAT2, RELN, PTPN5, CD86, E2F5, WDR17, FKBP1B, COL3A1, SCN3B, SPHK1, ADAMTSL2, PAICS, COMT, AACS, GAB3, PIEZO1, DACH2, ADGRD1, ANKS4B, ITPRIP, CLIC5, ASAH1, NDRG4, C3AR1, SAMSN1, PHGDH, ERRFI1, SLC9A3, TNXB, NCF4, HLF, RIN3, ARHGAP9, FBXL22, SVEP1, PLAC9, SERTAD2, IL7R, CD79B, FBLN5, SPAG16, CFAP52, SF3A2, CHRNA5, OTUD7A, TGFBR2, DCDC2, MTCL1, ETS1, ARSI, THBS2, MAPK14, FMO3, TAGAP, EPB41L4B, LAMC3, GOLM1, MAPK10, NALCN, L3MBTL3, ST8SIA5, NRROS, CHODL, SEPTIN12, BAG2, MAP3K8, CADM1, GSN, FSTL4, HHIP, TPCN2, YPEL1, TRPM3, IGFBP1, PPIL6, LDB2, HMOX1, ELAVL4, AGXT2, THBD, ENPEP, KCTD1, SRGN, GABRE, SLC8A3, CCND2, MGST1, LRRC32, STARD5, CPZ, GABBR2, BACH1, GSDMA, AADAC, CETN3, CETP, NPM3, COL14A1, HEBP1, GJB3, GPT2, SLC26A3, SLC35E3, MOGAT1, GPR171, KCNQ2, PLTP, CSMD1, HPX, CHRM3, ENTPD3, PHACTR3, SCML2, ANO6, CHRNA3, RANBP9, IFNAR1, COL11A1, PPARGC1A, ISM1, IFT56, DOC2B, ADORA2B, RSPH14, NCKAP5, SPEF2, HSD11B1L, SMAD6, PGM5, SCARF1, TRAF3IP3, MMRN1, DAB1, ANO1, LGMN, MNS1, TEX36, SH3PXD2A, FAH, TRPC5, HERPUD1, UPB1, OCLN, BTBD6, DNAH1, LCP2, ARRDC2, SMOC2, GMPR, RALYL, KIF26B, NALF2, RASL10B, PSTPIP1, CSF1R, NFKBIE, GAK, CRACDL, TXNIP, CD3D, TOX, DOCK5, THEMIS2, CDH10, NHERF2, CFAP92, FCGBP, S1PR1, SH3GL2, MCF2, GM2A, GLIPR1, FAM124B, ID2, MAK, PPARG, RBFOX2, NFKBIZ, MPEG1, PSAT1, MSMO1, MME, C1R, ADAMTS20, TEKT2, PCDH15, KIAA1958, ANO4, GRID2IP, TMEM38B, ZNF385B, VMP1, MIMS2, LMOD1, HHEX, USP42, WNK2, CPN1, ADCY7, MGP, FNDC1, GCNT7, CSMD2, PCDH17, IKZF1, NLRC3, TNFRSF13B, ITGB3, PRNP, CBLN1, BFSP1, MYOZ2, CPXM2, DPYSL4, LFNG, RBP7, FBXO32, AQP9, TAGLN3, BCL2A1, NAV1, MATN3, GPER1, MARCKSL1, FGF10, FASN, KCNQ5, TMC3, SCD5, GK, BDKRB2, CERS6, CSRP1, SEMA6B, CTNNA3, PLEKHH1, GAD2, GGT1, LTBP2, CERK, GPR18, ARL10, GFRA1, GNG4, MAP7D2, STAT4, ARNT2, PTGDS, RAB26, ROBO4, RHOH, LSS, EEFSEC, CCDC3, AMH, NSDHL, MZB1, BRSK2, CHRM2, SC5D, KBTBD3, SPON2, RAB40C, KIF21A, MTUS2, SAMD11, CBFA2T3, LRRC38, KCNE4, PECAM1, CDKL2, PTPN6, SPATA1, KCNB2, ARHGAP44, TNFRSF1B, CTNNA2, PTPN22, CMIP, PTPRN2, HTR1E, PTAFR, LRRN1, PRKCQ, TNFRSF11B, LCK, SYCP2, LCAT, PLPP3, ASZ1, SNN, ALPK1, CD180, GRID2, ARHGAP27, SASH3, GHR, CERS1, EFHC1, FBXO39, FDPS, RASSF2, EXOC6, GCAT, P2RY14, FAM171A2, MDGA2, CTSC, ASPG, FAP, LAPTM5, DDX4, ARPC1B, CTSL, DNASE2B, HSD11B2, CHAC2, TYRP1, SUN2, LPAR6, SCG3, HMGCLL1, ARHGAP36, PTPRC, JCHAIN, RSPH1, ANXA1, RIPOR2, TAPBPL, MAF, STAB1, CNTN4, POSTN, FRMPD4, TTLL10, TEKT1, RHOG, UNC5B, LYVE1, PIK3R6, ARAP1, OLFM1, CCBE1, MYCT1, CTSS, CALHM2, SPACA1, HORMAD1, SLC12A5, TRIM55, LRRC4C, GPR162, MMD, TMEM204, IL10RA, HPGDS, SUSD5, RIMS2, RAD51AP2, KCNJ16, HGF, ITGA11, CFAP61, CDA, KCNJ5, EYA2, DDC, MMP16, MAPT, CCDC62, WDFY4, P2RY8, SRD5A2, ARHGAP15, QPCT, ART5, NR5A2, ZCCHC24, MYRFL, PCDH10, ASTN2, MMP2, SH3TC2, LY86, HMGCS1, STK31, TOPAZ1, CCDC83, ADAM8, APOB, ACSF2, IFITM10, BTLA, LDB3, ALPK3, FN1, RNF38, CYTL1, ADARB2, SLC31A2, KIT, FABP3, DNAAF6, C6, ELAVL2, PPAT

Column: 12864_2022_8774_MOESM2_ESM.xlsx-Table_S2-3-Table_S2-3_Differentially_expressed_mRNAs_between_CP_and_PP
Caption: A total of 337 mRNAs were differentially expressed (**2**)  Additional file 2: Table S2-12. Information of overlap miRNAs
Genes (379): DRC11, VWF, SLC6A14, KLHL42, CTSK, SOX9, GPA33, MED9, KCNQ5, TEKT2, VIPR2, DMRT3, MYCN, OBSCN, MYL9, TDRD9, PRSS23, FRMPD1, ABI3, PLD4, LAMC3, PRG4, EVPL, MLLT11, DNAAF1, NPTX2, GGT1, PDZK1, CHRM3, LURAP1L, RNF38, SPATA1, NR5A2, ALDH1A3, HTR1F, RAB40C, GRM4, ACTA1, GAK, GALR1, EFCC1, GMPR, STRA6, DDX4, RAB23, ANGPTL7, PRDM6, STX11, DPM2, STK32A, IGF1, KIF25, STAB1, FBXL2, FCGBP, TYRP1, TSPAN32, DNAJA4, CDH10, SCIN, ANO1, KCNE4, C6, TWIST2, NOXA1, RSPH1, BDKRB2, COL15A1, TMEM108, SERTM1, GRIK1, STBD1, NWD2, CCDC88C, ARNT2, NCKAP5, NEU2, TNC, RSPH14, LHX9, BCAS1, HSD11B1L, KCNG4, ANO4, DNAH7, FN1, C7, BFSP1, CPN1, MUSTN1, MMP9, MMRN1, CALB1, CALB2, MSRB3, LRRC38, PRRX1, IGF2BP2, DCLK3, CPAMD8, RELN, ADAMTS1, STK31, TFPI2, MYLK, STYXL1, AVPR1A, SERPINF1, DCDC2, MYH11, LEF1, CP, TEN1, CDKN2C, SLC9A4, LRRC36, KANK3, MFSD2B, ACTG2, FAM184B, PAX5, ELOVL2, ATP8B1, GOLM1, LMOD1, SACK1B, GPC1, CDH12, COL9A3, MGP, EPB41L4B, CFAP52, AQP9, COL14A1, MYO7B, GATA3, HSPB1, HDAC9, FHL2, PLOD1, FBXL22, KCNJ5, HSPG2, ACTA2, SCNN1A, EPSTI1, TRABD, C1QTNF3, PGM5, RIMS2, MYOZ2, NCS1, HRH1, CSMD1, MMP24, PRLR, SOST, VIPR1, THBS2, VILL, USP42, PDLIM7, APCDD1, LRRC32, CAP2, PRKD1, ELF3, CYTL1, ADRA2A, MICAL2, WNT9A, P2RX1, TOX, SNX8, DCLK1, CDA, SYT2, SMTN, SPTSSB, PRKAA2, SMAD6, ELAVL2, CFAP74, ZPLD1, AMH, SYCP2, FNDC1, SYNPO2L, MPP3, TAT, AADAC, LHCGR, FHL1, GRIP2, RGS22, MVP, BMPER, CLDN10, AK5, MAN1A1, GRIN2C, FLNC, SERPIND1, TRIM55, ASZ1, FBXO39, VSTM5, DACH2, SMPX, TEX11, MSC, TCF7, SLC26A4, CADM2, SACK1F, FMO3, FBXO32, CHST8, SPAG16, GMNC, GSN, TBX3, GCAT, FBLN2, FAABTP, BAG2, OTOGL, PDGFB, HSP90AB1, KIF26B, CNDP1, SEZ6L, SF3A2, NTS, COMP, KIAA1671, LRRN1, RGS5, ELN, RXFP3, CHRNA9, ITGA11, TNS1, DEUP1, IGFN1, ASB8, SMOC2, SFRP2, KIAA0319, CRACDL, DND1, ANO6, GPNMB, AGBL1, PGR, CD93, BSPRY, INSYN2B, IL22RA1, ARHGEF3, PPARG, JPH2, AHNAK2, METTL27, UNC119, CCDC177, AGTR2, ARL10, RASEF, CSRP1, CIT, ANXA2, SKAP1, WNT5A, CD59, ARHGAP36, ADAMTS2, RAD9B, KCNQ2, TRPM3, SH3GL2, ARB2A, CTNNA3, ITGB3, MYH15, STOML1, UPB1, SPEG, SLC5A8, TMEFF2, TMEM132B, TGFBI, RASL12, NALF2, RNF17, SEMA6B, TNFRSF11B, PCDH10, OTUD7A, SYNM, ALDOB, BEGAIN, CDH19, ANGPTL2, N4BP3, NPNT, SLC4A7, JOSD2, TOPAZ1, STAC, CXXC5, GABRE, ACTC1, HHIP, EML1, LYVE1, CCDC83, GABRA3, BCL2L1, RSPO3, CETP, GRIA1, ZNF608, OSTN, SCML2, HTRA3, RBP7, EPHA7, ALPK3, PRSS12, NRCAM, APOB, ELAVL4, NHEJ1, ARSA, HS3ST6, GM2A, RIMS1, F13A1, TSPAN8, CCBE1, LMNTD1, STEAP3, CD36, VSIG4, TNFRSF19, PDPN, ADRB2, TRIM71, PAK5, PCK1, CIITA, PHF24, INHBB, SCARA5, CNTN2, KIT, TPM1, ADAMTSL2, PODN, TMEM132D, MCF2, COL1A2, FAM180B, POPDC2, SYCP1, TMPRSS9, RHAG, COL3A1, FHL5, PGLS, ABCA12, FGG, GPLD1, TEKT5, CADM1, COL6A6, MN1, ARID5A
